Paper: PMC8763136
Gene lists read by software from the paper's tables and supplementary files (Rummagene). Names were converted to human gene symbols, whatever the organism studied; row order is not kept.

Column: 18_2021_4119_MOESM1_ESM.docx-0-Transcript_name
Caption: Supplementary file1 (DOCX 15 KB)
Genes (11): MERTK DCTN1 FN1 PIK3C3 CPB2 MYO1C KCNMB4 SERPINB2 PDE1A PRKCE GAPDH

Column: 18_2021_4119_MOESM3_ESM.docx-0-Hsa-mir-298_target; 18_2021_4119_MOESM3_ESM.docx-0-Gene_Ensembl_id
Caption: Supplementary file3 (DOCX 18 KB)
Genes (41): PIK3C3 PIK3CA CBX5 APP IRF2 ENAH TRIM32 ABCB5 SPTBN2 OSBPL1A SLC8A1 CREB1 RAB5A FNIP1 MYO1C KCNMB4 AKAP10 AP1G1 HLA-DRA CPB2 MERTK VSIG4 MYB ILF3 PRKCE ATP2B1 ADCY5 APOBEC3C RAP1B DCTN3 APOBEC3F SERPINB2 DCTN1 PPP3R1 CYBB PDE1A FN1 CIITA TCF12 NRAS SKAP2

Column: 18_2021_4119_MOESM4_ESM.docx-0-Hsa-miR-298_target_gene
Caption: Supplementary file4 (DOCX 14 KB)
Genes (10): PDE1A FN1 CPB2 DCTN1 MERTK KCNMB4 PRKCE SERPINB2 PIK3C3 MYO1C
